Paper: PMC12827174
Gene lists read by software from the paper's tables and supplementary files (Rummagene). Names were converted to human gene symbols, whatever the organism studied; row order is not kept.

Column: fonc-15-1693591.nxml-Table_1-Targeted_gene
Genes (5): AKR1B1 ATP1A1 NFAT5 SLC5A3 SLC6A12
